Paper: PMC4636434
Source: Rummagene, which extracts columns of genes from supplementary tables. Genes are given as human symbols even where the study used another organism, and not in the table's order.

Column: v1.xml-Table_2-Gene
Genes (11): AICDA, DNMT1, DNMT3B, EHMT1, EZH2, HDAC6, IGF2, KDM5C, SIRT1, SIRT3, SMYD3
